Source: Rummagene, which extracts columns of genes from supplementary tables. Genes are given as human symbols even where the study used another organism, and not in the table's order.

Genes (1703): ABCA1, ABCA2, ABCA5, ABCC1, ABCG1, ABHD12, ABI1, ABTB1, ACOD1, ACOT9, ACOX1, ACSS2, ACTB, ACTN1, ACTR2, ACTR3, ACVR1B, ACVR2A, ADAM10, ADAM19, ADAM33, ADAMTS13, ADAMTS9, ADAP1, ADARB1, ADCY1, ADCY7, ADCY9, ADD1, ADD2, ADD3, ADGRG1, ADGRG3, ADGRG5, ADGRL3, ADK, ADSL, ADSS1, AEBP2, AFF2, AFF4, AGAP1, AGO2, AHI1, AHR, AKAP13, AKAP17A, AKAP9, AKIRIN2, AKT1, ALCAM, ALDH2, ALDH3A2, ALDOC, ALOX5, ALOX5AP, AMBRA1, AMD1, ANGPT1, ANK3, ANKRD10, ANKRD11, ANKRD12, ANKRD17, ANKRD28, ANKRD44, ANKRD52, ANO3, ANO5, ANO6, ANTXR2, ANXA1, ANXA11, ANXA2, ANXA5, ANXA6, AOAH, AP1S2, AP2M1, AP2S1, AP3S2, APBB1IP, APLP2, APP, ARAP2, ARAP3, ARB2A, ARF1, ARF6, ARGLU1, ARHGAP10, ARHGAP12, ARHGAP15, ARHGAP18, ARHGAP24, ARHGAP26, ARHGAP27, ARHGAP29, ARHGAP45, ARHGAP6, ARHGDIA, ARHGDIB, ARHGEF10L, ARHGEF12, ARHGEF18, ARHGEF3, ARHGEF6, ARHGEF9, ARID1B, ARID3A, ARID3B, ARID4A, ARID4B, ARK2C, ARL15, ARL4C, ARPC1B, ARPC4, ARRDC2, ARRDC3, ASAH1, ASAP1, ASAP2, ASCC3, ASIC4, ASPG, ASPH, ASS1, ASXL2, ATF7IP, ATIC, ATP10A, ATP11A, ATP1A1, ATP2A3, ATP2B1, ATP5F1B, ATP5MC3, ATP5ME, ATP6AP2, ATP6V0A1, ATP6V0C, ATP6V0D1, ATP6V1B2, ATP8A2, ATRN, ATRX, ATXN7L1, AUH, AVL9, B2M, B3GNT5, BACE2, BANK1, BASP1, BATF, BATF3, BAZ1B, BBOX1, BBX, BCAS3, BCKDK, BCL11A, BCL11B, BCL2, BCL2L1, BCL2L10, BCL6, BCOR, BCR, BEST1, BHLHE40, BHLHE41, BICD2, BIN1, BIN2, BIRC6, BLNK, BMP2K, BMPR1B, BMPR2, BNIP3, BNIP3L, BOD1L1, BOK, BORCS6, BPTF, BRAF, BRD7, BRSK2, BRWD1, BRWD3, BST1, BTC, BTK, BZW2, C12orf57, C1QA, C1QC, C1orf116, C1orf198, C3, CA2, CACNA1C, CACUL1, CADM1, CALCB, CALCRL, CALM1, CALM2, CALR, CAMK1D, CAMKK1, CAPG, CAPN11, CAPRIN1, CAPZB, CARD11, CARD9, CARHSP1, CARMIL1, CASP8AP2, CASS4, CAST, CBFA2T3, CBFB, CBL, CBLB, CBX7, CCDC186, CCDC50, CCDC66, CCDC88A, CCN1, CCND1, CCND3, CCNI, CCNI2, CCNY, CCPG1, CCSER2, CCT3, CD14, CD164, CD200, CD247, CD28, CD2AP, CD36, CD38, CD3E, CD4, CD40, CD40LG, CD44, CD63, CD7, CD74, CD79B, CD81, CD82, CD99, CDADC1, CDC20, CDC42BPB, CDC42EP1, CDC42SE2, CDC73, CDK13, CDK14, CDK17, CDK19, CDK5R1, CDK5RAP2, CDK6, CDKAL1, CDKL2, CDKN1B, CDS2, CDV3, CEBPA, CEBPB, CELF2, CEP350, CEP85L, CHCHD10, CHCHD2, CHD2, CHD6, CHD7, CHD9, CHN2, CHST7, CHSY1, CIB1, CIRBP, CISH, CKB, CKLF, CLIC2, CLPX, CLTA, CLU, CMIP, CMPK2, CMTM3, CMTM4, CMTM7, CNNM2, CNOT1, CNOT6, CNOT6L, CNST, CNTRL, COQ8A, CORO1C, CORO7, COTL1, COX4I1, COX5A, COX7C, COXFA4L3, CPAMD8, CPD, CPED1, CRACDL, CREB3L1, CREB3L2, CREG1, CRIP1, CRISPLD2, CRK, CRLF2, CRY1, CSDE1, CSF1R, CSF3R, CSNK1A1, CST3, CST7, CSTA, CTBP1, CTBP2, CTDP1, CTDSPL, CTIF, CTNNA1, CTSA, CTSB, CTSC, CTSD, CTSH, CTSS, CTSZ, CTTN, CUX1, CX3CR1, CXXC5, CYB5A, CYBA, CYBB, CYBRD1, CYFIP2, CYRIA, CYRIB, CYSLTR2, CYTH1, CYTIP, DAB2, DAB2IP, DACH1, DACH2, DAGLA, DAP, DAPK1, DAPP1, DAZAP1, DBI, DBNL, DCAF6, DDC, DDRGK1, DDX17, DDX46, DDX5, DDX6, DEF6, DEK, DENND11, DENND1A, DENND1B, DENND2A, DENND4A, DENND5A, DENND5B, DGKD, DGKH, DGKZ, DHRS7, DIAPH2, DIP2B, DIP2C, DIPK1A, DIS3L2, DKC1, DMXL1, DNAH17, DNAJC16, DNAJC5, DNAJC8, DNASE1L3, DNMT3A, DOCK1, DOCK11, DOCK2, DOCK4, DOCK8, DOHH, DOK2, DOT1L, DPF3, DPP10, DPP7, DPYD, DRD4, DSE, DSTN, DUSP7, DYNC1I2, DYRK1A, E2F2, E2F3, EBF1, EDAR, EEF1A1, EEF1B2, EEF1D, EEF1G, EEF2, EEIG1, EFHD1, EFNA5, EHD3, EHD4, EHMT1, EIF1, EIF3A, EIF3D, EIF3E, EIF3F, EIF3G, EIF3H, EIF3J, EIF3K, EIF3L, EIF3M, EIF4A2, EIF4B, EIF4G2, EIF4G3, EIF5, EIF5A2, EIF5B, ELF1, ELK3, ELK4, ELMO1, ELOVL1, ELOVL5, EMB, EML1, EML4, EMP1, ENAH, ENO1, ENTPD1, EOMES, EP300, EPB41, EPB41L2, EPN2, EPSTI1, ERBIN, ERC2, ERG, ERO1B, ESRRG, ESYT2, ETNK1, ETS1, ETV6, EVL, EXOC3, EXOC4, EXT1, EXTL3, EZR, F10, F13A1, F2RL3, FABP3, FAM107B, FAM117A, FAM53A, FAM53B, FAM78A, FAP, FAR1, FAR2, FARP1, FAS, FASLG, FBP1, FBRSL1, FBXL17, FBXL2, FBXL4, FBXO39, FBXW7, FCER1G, FCHO2, FCHSD2, FES, FGD3, FGD6, FGF12, FGL2, FGR, FHOD1, FLI1, FLNB, FLOT2, FMNL1, FN1, FNBP1, FNBP4, FNDC3A, FNDC3B, FNIP1, FOSL2, FOXK2, FOXN3, FOXO1, FOXP1, FRMD4B, FRY, FRYL, FUBP1, FUT8, FXYD6, FYB1, FYN, GAB1, GAB2, GAB3, GABARAPL2, GADD45B, GADL1, GALNT1, GALNT2, GALNT6, GALNT7, GAPDH, GARRE1, GAS7, GATA2, GATA3, GBE1, GCH1, GCHFR, GCNT4, GDA, GDF6, GDI2, GDPD5, GFI1B, GFOD1, GGH, GINM1, GJA3, GJA4, GLCCI1, GLG1, GLRA3, GLRX, GLS, GMDS, GMIP, GMPR, GNA11, GNA13, GNAI2, GNAI3, GNAL, GNAQ, GNAS, GNB4, GNE, GNG10, GNG2, GNPTAB, GNS, GOLIM4, GP1BB, GP5, GP9, GPER1, GPR162, GPR34, GPR65, GPX1, GPX3, GRAP2, GRID1, GRK4, GSE1, GSN, GSR, GSTO1, GTF2B, GZMA, GZMM, H1-0, HAPLN1, HBEGF, HCK, HCLS1, HCN1, HDAC1, HDAC7, HDAC9, HDC, HDGF, HDLBP, HECA, HEG1, HERC1, HERC2, HERC3, HERPUD1, HES1, HEXIM1, HIC2, HIF1A, HIPK2, HIVEP2, HK2, HLA-DMA, HLCS, HLX, HMBOX1, HMGN3, HMGXB4, HNRNPA2B1, HNRNPA3, HNRNPAB, HNRNPDL, HNRNPH3, HNRNPLL, HNRNPM, HNRNPR, HNRNPU, HOPX, HORMAD1, HOXA3, HOXA7, HPCAL1, HPSE, HPSE2, HRAS, HS6ST1, HS6ST2, HSP90AA1, HSPA2, HSPA5, HSPA8, HTATIP2, HTR1B, HTR1F, HTR2A, HVCN1, IBTK, IFI35, IFRD1, IGF1R, IGF2BP3, IKBKE, IKZF1, IKZF2, IKZF3, IL15, IL17RA, IL18R1, IL1RAP, IL20RA, IL2RA, IL2RB, IL31RA, IL33R, IL5RA, IL6R, IL7R, ILK, IMMP2L, IMPA2, INF2, INIP, INPP4A, INPP4B, INPP5A, INPP5B, INPP5D, INPPL1, IPO7, IQGAP2, IQSEC1, IRAG2, IRF1, IRF2, IRF2BP2, IRF7, IRF8, ITGA1, ITGA2, ITGA2B, ITGA4, ITGA6, ITGAV, ITGB1, ITGB2, ITGB3, ITK, ITM2A, ITM2B, ITPR1, ITPR2, ITPRIP, ITSN1, ITSN2, JADE2, JAK1, JAK2, JAK3, JAKMIP1, JARID2, JDP2, JMJD1C, JPT1, KALRN, KANSL1, KAT2B, KAT6A, KAT6B, KCNAB2, KCNB2, KCNK1, KCNK13, KCNMA1, KCNQ1, KCNQ5, KCTD12, KDM1A, KDM4B, KDM4C, KDM5B, KIAA0040, KIAA0319L, KIAA0513, KIAA0930, KIAA1671, KIF13B, KIFBP, KLF10, KLF12, KLF13, KLF6, KLHL6, KMT2A, KMT2C, KMT2E, KSR1, KTN1, LAMP1, LAPTM4A, LAPTM5, LARP1, LASP1, LBR, LCORL, LCP1, LCP2, LDHA, LDLRAD4, LEF1, LEPROT, LFNG, LGALS1, LGALS3, LGALSL, LGMN, LHFPL2, LHFPL3, LIMD2, LIPA, LIX1, LMNB2, LMO2, LNPEP, LPAR3, LPCAT1, LPGAT1, LPIN2, LPP, LRBA, LRMDA, LRP1, LRP8, LRPPRC, LRRC15, LRRC31, LRRC34, LRRC61, LRRC75A, LRRFIP1, LRRFIP2, LRRK2, LSP1, LTA4H, LTF, LUC7L3, LUZP2, LY75, LY86, LYN, LYST, MACF1, MADD, MAF, MAFB, MAFK, MAL, MAML2, MAN1A1, MANF, MAP3K1, MAP3K3, MAP3K4, MAP3K5, MAP3K6, MAP3K7, MAP4K4, MAP4K5, MAP7D3, MAPK11, MAPK14, MAPK8, MAPKAPK2, MAPRE2, MARCHF1, MARCHF8, MARCKS, MAST4, MATR3, MAX, MBNL1, MBNL3, MBOAT1, MBP, MCAT, MCL1, MCOLN1, MCTP1, MCTP2, MCU, MCUB, MDN1, ME1, MECR, MED13L, MEF2A, MEF2C, MEF2D, MEIS1, METRNL, MFHAS1, MFSD12, MFSD2B, MGAT2, MGAT4A, MGAT5, MGAT5B, MGST1, MICAL1, MICAL2, MICAL3, MICALL1, MICALL2, MICU2, MIF, MITF, MKNK2, MLLT1, MLLT10, MLLT3, MLLT6, MLXIP, MMP15, MMP9, MN1, MOB2, MON2, MORC3, MOSPD2, MPEG1, MPL, MPP1, MRAS, MRC2, MSRB3, MST1, MTA2, MTAP, MTCL2, MTDH, MTMR10, MTPN, MTSS1, MVB12B, MXD1, MXD4, MXI1, MYB, MYC, MYCBP2, MYCT1, MYH9, MYLK, MYO1B, MYO1D, MYO1F, MYOF, MZB1, N4BP2, NACA, NACC2, NADK, NAP1L1, NAP1L4, NAV3, NBEAL2, NCF1, NCF2, NCK2, NCKAP1L, NCOA1, NCOA2, NCOA3, NCOA7, NCOR1, NCOR2, NDEL1, NDFIP1, NDST2, NDST4, NDUFB2, NDUFS5, NDUFS8, NEDD9, NEK6, NET1, NEURL1, NFATC1, NFATC2, NFATC3, NFE2L2, NFIL3, NFKB1, NFS1, NHERF1, NHSL1, NHSL2, NINJ1, NIPAL1, NKAIN3, NKTR, NLRC3, NLRC5, NME1, NOS2, NOTCH1, NOTCH2, NOX1, NPC2, NPTN, NR3C2, NRBP2, NRIP1, NRP1, NRP2, NSA2, NSD3, NT5C3A, NT5C3B, NT5DC1, NUAK1, NUCKS1, NUFIP2, NUMB, OASL, OAZ1, OCRL, OGT, OIT3, OPCML, OPTN, ORAI1, OSBPL2, OSBPL3, OSBPL8, OSMR, P2RX7, P2RY1, P2RY8, P4HB, PA2G4, PAG1, PAK2, PALM2AKAP2, PAPSS1, PAQR8, PARP1, PARP12, PARP4, PARP8, PARVB, PAWR, PAX5, PBX1, PBXIP1, PCGF5, PCMTD1, PCNT, PDCD4, PDE3B, PDE4D, PDE6D, PDE7B, PDE8A, PDGFB, PDIA5, PDK3, PDLIM1, PDLIM5, PDPK1, PDRG1, PDS5B, PDZD8, PEAR1, PEPD, PER2, PFDN1, PFDN5, PFKFB3, PFKFB4, PFKP, PGD, PHACTR2, PHF14, PHTF2, PIAS1, PID1, PIK3AP1, PIK3CD, PIK3IP1, PIK3R1, PIK3R5, PIK3R6, PIKFYVE, PIM1, PIP4K2A, PIP5K1B, PITPNA, PITPNM2, PKM, PKN2, PLA2G15, PLA2G7, PLA2R1, PLAAT1, PLAC8, PLAGL1, PLBD1, PLBD2, PLCB1, PLCB2, PLCB4, PLCG1, PLCG2, PLCL2, PLD4, PLEK, PLEKHA2, PLEKHA5, PLEKHO1, PLEKHO2, PLIN2, PLP2, PLS3, PLXNB2, PLXNC1, PLXND1, PMP22, PNISR, PNN, PNPLA2, PNRC1, PODXL, POLA1, POLD4, POLR1C, POU2AF1, PPARA, PPAT, PPIB, PPIG, PPIP5K2, PPM1A, PPM1B, PPM1E, PPM1F, PPM1H, PPM1K, PPM1L, PPP1R12A, PPP1R12B, PPP1R14C, PPP1R16B, PPP1R3C, PPP1R9A, PPP2R5A, PPP3CA, PPP6R2, PRCP, PRDM1, PRDM11, PRDX1, PRDX6, PRELID1, PREX1, PRF1, PRKAG2, PRKAR1A, PRKAR2A, PRKCB, PRKCD, PRKCE, PRKCH, PRKCQ, PRKD1, PRKD3, PRMT2IP, PRNP, PRP4K, PRPF40A, PRPSAP2, PRRC2C, PRRT1B, PSIP1, PSTPIP1, PSTPIP2, PTAFR, PTBP3, PTEN, PTGER4, PTGS1, PTK2, PTP4A1, PTP4A3, PTPN22, PTPN4, PTPN6, PTPN7, PTPRA, PTPRC, PTPRE, PTPRJ, PTPRM, PUM1, PXK, PXN, PXYLP1, PYGL, QKI, QTGAL, QTMAN, R3HDM4, RAB11FIP5, RAB1A, RAB20, RAB27A, RAB8B, RAB9A, RABGAP1L, RAC1, RAC2, RACK1, RAD51B, RAI14, RALGAPA1, RALGPS2, RAP1B, RAP1GAP2, RAP1GDS1, RAP2B, RAP2C, RAPGEF1, RAPGEF2, RAPGEF6, RARRES2, RASA3, RASAL3, RASGEF1C, RASGRP1, RASGRP3, RASSF2, RASSF3, RASSF5, RB1, RBM26, RBM38, RBM47, RBM5, RBPMS2, RCC2, RCOR1, RDX, REEP1, REPS2, RERE, RFC1, RFTN1, RGS17, RGS18, RGS9, RHBDF2, RHOB, RHOF, RHOG, RHOQ, RIC1, RILPL2, RIN2, RIOK3, RIPOR2, RIPPLY2, RNASEK, RNASET2, RNF130, RNF150, RNF19A, RNF208, RNF213, RNPEP, ROCK1, ROCK2, RORA, RPIA, RPLP0, RPLP1, RPLP2, RPN1, RRAS2, RRBP1, RREB1, RSAD2, RSRP1, RSU1, RTF1, RTF2, RUBCN, RUBCNL, RUNX1, RUNX2, RUNX3, RXRA, S100A11, S100A12, S100A6, S1PR1, S1PR4, SAMSN1, SAP30L, SARNP, SASH1, SASH3, SASS6, SAT1, SBF1, SBNO2, SCAF11, SCAF8, SCAPER, SCIN, SDCBP, SDF2L1, SDK1, SEC11A, SEC14L1, SEC14L5, SEC61B, SEC62, SEL1L3, SELENOP, SEM1, SEMA5B, SEMA6A, SEPTIN11, SEPTIN5, SEPTIN6, SEPTIN7, SEPTIN8, SEPTIN9, SERBP1, SERF2, SERINC5, SERP1, SERPINE2, SERPING1, SESN1, SESN3, SET, SETBP1, SETD3, SETD5, SETX, SF3B1, SGCD, SGK1, SGK3, SGPL1, SGSH, SH2D1A, SH3BGRL, SH3BGRL3, SH3BP5, SH3KBP1, SH3TC2, SHE, SHISA5, SHOC2, SHROOM2, SIPA1L1, SIPA1L2, SKAP1, SKAP2, SKI, SKP1, SLA, SLAMF1, SLC12A4, SLC12A5, SLC16A3, SLC16A6, SLC16A7, SLC18A2, SLC1A6, SLC22A3, SLC24A3, SLC24A4, SLC29A4, SLC2A6, SLC30A1, SLC35A1, SLC38A1, SLC38A2, SLC38A6, SLC39A13, SLC43A2, SLC44A1, SLC45A3, SLC45A4, SLC4A11, SLC4A2, SLC4A7, SLC66A1, SLC6A4, SLC6A6, SLC7A6, SLC8A1, SLC9A5, SLC9A7, SLC9A9, SLCO3A1, SLMAP, SMAD3, SMAD6, SMAP1, SMAP2, SMARCA2, SMC2, SMC4, SMCHD1, SMPD1, SMTN, SMURF1, SNCAIP, SNRK, SNRNP48, SNX13, SNX24, SNX25, SNX30, SNX9, SON, SORBS1, SORL1, SOS1, SOX13, SOX5, SP3, SPATA13, SPATS2L, SPCS3, SPECC1, SPI1, SPIRE1, SPNS2, SPRED2, SPTAN1, SPTBN1, SRC, SREBF2, SREK1, SRGAP3, SRI, SRPK2, SRRM1, SRSF10, SRSF3, SRSF6, SRXN1, SSBP2, SSBP3, SSH2, SSR2, ST3GAL1, ST3GAL6, ST6GAL1, ST8SIA1, ST8SIA4, STAB1, STARD13, STARD8, STAT1, STAT3, STAT4, STK10, STK17B, STK26, STK38, STK38L, STMN1, STON2, STRIP2, STRN, STT3B, STX11, STX7, STXBP5, SUMO3, SUN2, SUPT3H, SURF4, SUSD1, SVIL, SWAP70, SYDE1, SYK, SYNGR3, SYNM, SYTL1, SYTL2, SYTL3, TAF3, TAGAP, TAGLN2, TAL1, TALDO1, TAOK3, TAPBP, TBC1D1, TBC1D13, TBC1D4, TBC1D5, TBK1, TBL1XR1, TBX1, TBXAS1, TCERG1, TCF20, TCF7, TCF7L2, TCIRG1, TEC, TEK, TES, TESC, TET1, TET2, TFB2M, TFEC, TFPI, TFRC, TGFBI, TGFBR2, TGFBR3, TGM2, THADA, THAP5, THEMIS, THOC2, THRAP3, THSD7B, THYN1, TIAM1, TIAM2, TIMP2, TIMP3, TLE4, TLN1, TLR4, TLR7, TM6SF1, TM9SF2, TMBIM1, TMCC1, TMCC2, TMCC3, TMED8, TMEM106B, TMEM119, TMEM123, TMEM131, TMEM131L, TMEM135, TMEM140, TMEM154, TMEM164, TMEM167A, TMEM245, TMEM248, TMEM268, TMEM71, TNFAIP8, TNFRSF1A, TNFRSF21, TNFRSF25, TNFSF11, TNIK, TNIP1, TNRC18, TNRC6B, TNRC6C, TNS1, TNS3, TOM1, TOMM20, TOMM6, TOMM7, TOP1, TOP2A, TOR1AIP1, TOX, TOX2, TPD52, TPH1, TPI1, TPK1, TPM1, TPM3, TPM4, TPP1, TPPP, TPR, TPRA1, TPT1, TRAF3, TRAF3IP3, TRAK1, TRANK1, TRAPPC9, TRAT1, TRERF1, TRIM8, TRIO, TRMT10C, TRPC3, TRPS1, TSHZ2, TSHZ3, TSNARE1, TSPAN14, TSPAN2, TSPAN4, TSPAN7, TSPO, TST, TTC39C, TTC7A, TTLL11, TTYH3, TUBB1, TXK, TXN, U2SURP, UBA52, UBAC2, UBASH3A, UBASH3B, UBE2A, UBE2D2, UBE2E2, UBE2H, UBE3B, UBL3, UBTD2, UCK1, UGT8, UMAD1, UNC119B, UNC13D, UNC93B1, URI1, URM1, USP20, USP24, USP34, USP47, UST, UTRN, VASH1, VASP, VAV2, VAV3, VCAN, VCL, VDAC1, VEGFC, VIM, VMP1, VPS13A, VPS13B, VSTM2L, VTI1A, WAPL, WDFY2, WDFY3, WDFY4, WDR5B, WIPF1, WWOX, XPA, XPO6, XPR1, XYLT1, YBX1, YBX3, YPEL1, YTHDC1, YWHAH, YWHAQ, ZAP70, ZBTB16, ZBTB20, ZBTB37, ZBTB38, ZBTB46, ZC3H13, ZC3H15, ZDHHC14, ZDHHC2, ZDHHC21, ZDHHC7, ZEB1, ZEB2, ZFP36L1, ZFP36L2, ZFPM1, ZMIZ1, ZMYND11, ZMYND8, ZNF407, ZNF516, ZNF521, ZNF593, ZNF608, ZNF704, ZNF706, ZNF804A, ZNFX1, ZNRF2, ZSWIM5, ZYX
Column: 12864_2024_11030_MOESM5_ESM.xlsx-Chicken-human

Genes (1989): AAK1, AAMP, ABCB10, ABCC1, ABCF1, ABHD12, ABI1, ABI3, ABLIM1, ABRACL, ACACA, ACER3, ACKR1, ACOD1, ACOT13, ACP5, ACSS1, ACTB, ACTG1, ACTN1, ACTR2, ADAM19, ADAM8, ADCY4, ADD2, ADD3, ADGRE2, ADGRE3, ADGRE5, ADGRG1, ADGRG3, ADISSP, ADRB2, AFF3, AGO2, AGPAT2, AGTPBP1, AHI1, AHNAK, AHSA1, AIF1, AIG1, AK1, AK3, AKAP12, AKAP13, AKAP5, AKAP9, AKNA, ALAS1, ALCAM, ALDH2, ALDOA, ALKBH6, ALMS1, ALOX5AP, AMD1, AMFR, ANKH, ANKRD11, ANKRD12, ANKRD44, ANKRD50, ANO6, ANP32E, ANXA1, ANXA2, ANXA4, ANXA5, AP3S1, APBB1IP, APEX1, APH1B, APP, ARAP2, ARAP3, ARF6, ARHGAP15, ARHGAP17, ARHGAP18, ARHGAP24, ARHGAP25, ARHGAP26, ARHGAP6, ARHGDIB, ARHGEF10L, ARID5B, ARL11, ARL4A, ARL4C, ARL6IP1, ARL6IP4, ARL8B, ARPC1B, ARPC2, ARPC3, ARPC5, ARPC5L, ARRB2, ARRDC2, ASAH1, ASAP1, ASAP2, ASPH, ASXL2, ATE1, ATF1, ATF3, ATF4, ATG3, ATM, ATOSA, ATP1B3, ATP2B1, ATP2B4, ATP5IF1, ATP5MC2, ATP5MJ, ATP6AP2, ATP6V0B, ATP6V0C, ATP6V0D1, ATP6V0E1, ATP6V1A, ATP6V1B2, ATP8B4, ATP9A, ATRAID, ATRX, ATXN1, ATXN10, ATXN7L3B, B2M, B3GALT5, B3GNT2, B3GNT7, B4GALT5, BACH1, BACH2, BANK1, BASP1, BATF, BAZ1A, BAZ1B, BAZ2B, BBX, BCAS3, BCAS4, BCL11A, BCL2, BCL2A1, BCL2L11, BCL7A, BCLAF1, BCORL1, BCR, BDP1, BEND7, BEX3, BEX4, BHLHE40, BHLHE41, BIN1, BIN2, BIRC3, BIRC6, BLNK, BLOC1S1, BLOC1S2, BLTP3B, BLVRB, BMP2K, BNIP3L, BOD1L1, BPTF, BRD2, BRD4, BRI3, BRI3BP, BSG, BST2, BTG1, BTG2, BTK, BTLA, BZW1, BZW2, C11orf24, C11orf58, C11orf68, C12orf57, C12orf75, C17orf58, C1QBP, C1orf21, C1orf54, C20orf96, C3, C5AR1, C6orf52, C6orf62, C8orf33, CA2, CA3, CABYR, CACHD1, CACYBP, CALCOCO2, CALHM6, CALM1, CALM2, CALR, CAMK2D, CAMK2G, CAMK4, CAMKK2, CANX, CAPG, CAPN2, CAPSL, CARD8, CASP3, CASP9, CASS4, CAST, CAVIN3, CBX3, CCDC122, CCDC50, CCDC69, CCDC85B, CCDC88A, CCKAR, CCL5, CCN1, CCND2, CCND3, CCNI, CCPG1, CCR1, CCR2, CCR4, CCR5, CCR7, CCS, CCSER2, CCT6A, CD160, CD180, CD19, CD1A, CD2, CD200R1, CD22, CD244, CD28, CD36, CD37, CD3D, CD3E, CD3G, CD40, CD44, CD47, CD48, CD5, CD52, CD59, CD5L, CD6, CD63, CD68, CD7, CD72, CD74, CD79A, CD79B, CD81, CD82, CD83, CD8A, CD8B, CD9, CD99, CDC34, CDC42, CDC42SE2, CDCA7, CDH1, CDK13, CDK17, CDK2AP2, CDK6, CDKN1B, CDKN2D, CDV3, CEBPB, CEBPD, CELF1, CELF2, CEMIP2, CEP170, CEP83, CERS2, CFD, CFL1, CFP, CGGBP1, CHCHD10, CHD2, CHD3, CHD4, CHD7, CHD9, CHMP2B, CHORDC1, CHPT1, CHRNA9, CHST1, CHST12, CIITA, CIRSR, CISD2, CISH, CITED2, CKB, CKS2, CLEC11A, CLEC1B, CLEC2D, CLEC4D, CLIC2, CLIC4, CLIC5, CLIP1, CLK1, CLNK, CMIP, CMPK1, CMPK2, CMTM7, CNBP, CNKSR3, CNN2, CNN3, CNOT4, CNOT6L, CNTRL, COBLL1, COL18A1, COMT, COPG2, CORO1A, CORO1C, COX5B, COX6C, COX7A1, COX7B, COXFA4L3, CPNE2, CPXM2, CRACD, CRACR2A, CREBRF, CREBZF, CREG1, CRIM1, CRIP1, CRISPLD2, CRYBG1, CSDE1, CSF1, CSF1R, CSF2RA, CSF2RB, CSGALNACT2, CSK, CSNK1G3, CSRP1, CST3, CST7, CSTB, CTBS, CTCF, CTLA4, CTNNB1, CTSB, CTSC, CTSD, CTSH, CTSS, CTSW, CTSZ, CUX1, CWC15, CX3CR1, CXCL10, CXCL8, CXCR4, CXCR5, CXCR6, CXXC5, CYB561A3, CYB5R3, CYBA, CYBB, CYBRD1, CYCS, CYLD, CYP1B1, CYRIA, CYSLTR1, CYTH1, CYTIP, DAD1, DAG1, DAP, DAPP1, DAZAP2, DBI, DCAF12, DCLRE1C, DCXR, DDAH2, DDI2, DDX18, DDX21, DDX3X, DDX42, DDX46, DDX5, DDX6, DDX60, DEGS1, DEK, DENND11, DENND1B, DGKA, DGKI, DGKZ, DHRS3, DHRS9, DHX36, DHX58, DIRAS2, DLC1, DMAC1, DMXL1, DNAJA1, DNAJB1, DNAJB2, DNAJC19, DNAJC8, DNASE2, DNM1L, DNM3, DOCK10, DOCK11, DOCK2, DOCK5, DOCK8, DOCK9, DOK2, DPM3, DPYSL2, DRAM2, DRC8, DSTN, DSTYK, DUS2, DUSP1, DUSP23, DUSP26, DUSP5, DUSP6, DUSP7, DYNC1H1, DYNLRB1, DYNLT1, DYNLT3, EAF2, EAPP, EBAG9, EBF1, EBI3, ECM1, EDARADD, EDEM1, EEA1, EEF1A1, EEF1B2, EEF1D, EEF1G, EEF2, EEF2K, EEIG1, EFHD2, EFNB2, EGR1, EGR2, EHBP1L1, EHD4, EID1, EIF1, EIF2AK2, EIF2S2, EIF3A, EIF3E, EIF3F, EIF3H, EIF3K, EIF3L, EIF3M, EIF4A1, EIF4B, EIF4EBP2, EIF5B, ELF1, ELK3, ELL3, ELMO1, ELOVL6, EMID1, EML2, EML4, EMP1, EMP2, EMP3, ENDOG, ENG, ENO1, ENTPD1, EOMES, EP300, EPB41, EPB41L2, EPC1, EPHX1, EPSTI1, ERBIN, ERG, ERI3, ERMP1, ERN1, ESAM, ESD, ESF1, ESYT1, ETNK1, ETS1, ETS2, EVI2A, EVI2B, EXOC7, EZR, F11R, F13A1, FABP5, FADS1, FAIM, FAM107B, FAM117A, FAM133B, FAM149A, FAM162A, FAM177A1, FAM43A, FAM53B, FAM76A, FAM78A, FASLG, FAU, FBH1, FBL, FBXL14, FBXO34, FBXW11, FBXW7, FCER1A, FCER1G, FCGR1A, FCMR, FCRLA, FER, FERMT1, FERMT3, FEZ1, FGD2, FGFR1OP2, FGL2, FGR, FHL2, FHOD1, FIBP, FICD, FKBP1A, FKBP3, FKBP4, FKBP5, FLI1, FLNA, FLT3LG, FMC1, FNBP1, FNDC3B, FOS, FOSL2, FOXC1, FOXN3, FOXO1, FOXO3, FOXP1, FRMD4B, FRRS1, FRYL, FSCN1, FST, FTH1, FTL, FUT8, FXR1, FYB1, FYN, FYTTD1, G6PD, GAB2, GAB3, GABARAP, GABARAPL1, GABARAPL2, GABPB1, GADD45A, GADD45B, GALNT1, GALNT6, GALNT7, GAPDH, GATA1, GATA2, GATA3, GATAD1, GBP5, GBP6, GCLC, GCLM, GCNT1, GCSAML, GDI2, GFI1, GFI1B, GFRA2, GGCT, GGTA1, GIMAP2, GIMAP4, GIMAP5, GIMAP6, GIMAP7, GKAP1, GLIPR1, GLIPR2, GLO1, GLRX, GLRX5, GLTP, GLUD1, GLUL, GMCL1, GMPS, GNA15, GNAI2, GNB4, GNB5, GNG11, GNG2, GNG5, GNGT2, GNLY, GOLGA4, GOLGA5, GOLGB1, GON7, GP1BB, GP6, GP9, GPATCH8, GPIHBP1, GPR141, GPR155, GPR160, GPR171, GPR174, GPR18, GPR183, GPR65, GPRIN3, GPX1, GPX4, GRAMD2B, GRAP2, GRB2, GRK3, GRK5, GRN, GRXCR2, GSAP, GSDMD, GSE1, GSR, GSTO1, GSTP1, GTF2B, GTF2I, GTF3C3, GUCY1A1, GUCY1B1, GUK1, GYPC, GZMA, GZMB, GZMK, GZMM, H1-10, H2AZ1, H3-3A, H3-3B, HACD4, HAX1, HBS1L, HCAR2, HCK, HCST, HDAC7, HDAC9, HDC, HDGF, HDIP1, HDLBP, HECA, HEMGN, HEMK1, HERC1, HERPUD2, HES1, HEXIM1, HHEX, HIBADH, HIF1A, HINT1, HIPK1, HLX, HMBS, HMGA2, HMGB1, HMGB2, HMGCS1, HMGN1, HMGN2, HMGN3, HMOX1, HNRNPM, HNRNPR, HNRNPUL1, HOOK1, HOOK3, HOPX, HOXA7, HOXA9, HPCAL1, HPSE, HRH4, HS2ST1, HS3ST1, HS3ST6, HSBP1, HSD17B11, HSDL2, HSH2D, HSP90AA1, HSP90B1, HSPA4, HSPA8, HSPB1, HSPH1, HVCN1, ICAM2, ICAM3, ICE1, ICOSLG, ID2, ID3, IDNK, IDS, IER2, IER5, IFI27, IFI27L2, IFI30, IFI6, IFIH1, IFIT2, IFIT3, IFITM5, IFNAR2, IFNG, IFNGR2, IFT74, IGF1R, IGF2, IGFLR1, IGSF6, IK, IKZF2, IKZF3, IL10, IL10RA, IL10RB, IL12RB2, IL13RA1, IL15, IL15RA, IL16, IL17RA, IL18BP, IL18R1, IL1B, IL1RN, IL2RB, IL2RG, IL32, IL33R, IL3RA, IL4I1, IL6ST, IL7R, IMP3, IMPDH2, INAFM2, INO80D, INPP4A, INPP4B, INPP5B, INPP5F, IPCEF1, IQGAP2, IQSEC1, IRAG2, IRF1, IRF2BP2, IRF5, IRF7, IRF8, ISG15, ISG20, ITGA1, ITGA2B, ITGA5, ITGA6, ITGAL, ITGAM, ITGAX, ITGB1, ITGB2, ITGB3, ITGB4, ITK, ITM2B, ITM2C, ITPR1, ITPR2, JADE1, JAK1, JAK2, JAKMIP1, JDP2, JPT1, JSRP1, JTB, JUN, JUNB, JUND, KARS1, KAT6B, KATNA1, KCNA3, KCTD12, KDELR1, KDM4A, KDM5A, KDM5B, KDSR, KIAA0040, KIAA0513, KIAA0586, KIF2A, KIT, KLF1, KLF13, KLF2, KLF4, KLF6, KLHL24, KLHL6, KLRB1, KLRG1, KMT2A, KMT2E, KRR1, KRTCAP2, LACC1, LACTB, LAG3, LAMP3, LAMTOR1, LAMTOR2, LAMTOR4, LAPTM4A, LAPTM5, LAT, LAT2, LAX1, LBH, LBR, LCA5L, LCK, LCMT1, LCOR, LCP1, LCP2, LDB1, LDHB, LEF1, LFNG, LGALS1, LGALS3, LGALS9, LGALSL, LHFPL2, LIMD2, LIME1, LIMS1, LIPA, LITAF, LMNA, LMO2, LMO4, LNPEP, LPAR2, LPAR6, LPIN2, LRCH1, LRP1, LRRC8C, LRRC8D, LRRFIP1, LRRK1, LRRK2, LRRTM2, LSAMP, LSM14A, LSM4, LSP1, LST1, LTB, LTB4R, LTC4S, LUC7L3, LY6E, LY6H, LYL1, LYN, LYST, LYZ, MACF1, MACROH2A1, MAF, MAFB, MAFG, MAML2, MAN1A2, MAN2A2, MAN2B1, MAP1LC3A, MAP2K3, MAP3K1, MAP3K6, MAP4K4, MAPK14, MAPK3, MAPKAPK3, MAPRE2, MARCHF1, MARCHF2, MARCHF6, MARCKS, MARCKSL1, MAST4, MATK, MATR3, MAZ, MBD2, MBNL1, MBNL3, MCFD2, MCL1, MCM3, MCRIP1, MCTP2, MCTS2, MDFIC, MDM4, MEA1, MECP2, MED1, MED13L, MED30, MEF2C, MEGF9, MEIS1, MET, METTL1, METTL15, MFNG, MFSD12, MGAT5, MGLL, MGST1, MICAL1, MIDN, MIF, MILR1, MIMS2, MINPP1, MIS18BP1, MITF, MKKS, MKNK2, MLKL, MLLT3, MLLT6, MLNR, MMP1, MMP9, MOB2, MORC3, MPEG1, MPHOSPH8, MPP1, MRPL1, MRPL14, MRPL17, MRPL23, MRPL33, MRPL41, MRPL52, MRPL57, MRPS18C, MRPS6, MS4A1, MS4A7, MSI2, MSN, MSR1, MTF2, MTPN, MTSS1, MX1, MX2, MXD1, MXD4, MYADML2, MYB, MYBL2, MYC, MYCBP2, MYL5, MYL6, MYL6B, MYL9, MYLIP, MYO1F, MYO5A, MYO5C, MYO9B, MZT2B, NAAA, NACA, NAIP, NAMPT, NAP1L1, NAPSA, NAV1, NCF1, NCF2, NCF4, NCK2, NCKAP1L, NCOA3, NCOA7, NCOR1, NCR1, NCR2, NCR3, NDFIP1, NDRG1, NDRG2, NDST2, NDUFA13, NDUFA2, NDUFA3, NDUFB7, NDUFV3, NEK7, NFATC3, NFE2, NFE2L2, NFIL3, NFKB1, NFKBIA, NFKBIE, NFKBIZ, NFU1, NFYB, NHSL1, NHSL3, NIBAN1, NIFK, NINJ1, NIPBL, NIPSNAP2, NIPSNAP3A, NKAPD1, NKG7, NLRC5, NMNAT3, NOCT, NOD1, NOL10, NOL4L, NONO, NOP10, NOP53, NOTCH2, NOX1, NPC2, NPM1, NPM3, NQO2, NR4A1, NR4A3, NREP, NRG1, NRGN, NRIP1, NRP2, NSA2, NSD3, NSMAF, NT5C2, NT5C3A, NUCKS1, NUCLEOLIN, NUDT17, NUDT9, NUPR2, NXPE3, NYNRIN, OAS3, OAZ1, OGFRL1, OPTN, OSBPL10, OSCAR, OSM, OSMR, OSTC, OSTF1, OTULINL, OXCT1, OXR1, P2RY1, P2RY10, P4HB, PA2G4, PABIR1, PABPC1, PABPC4, PABPN1, PACS1, PAFAH1B1, PAFAH1B3, PAG1, PAIP1, PALM2AKAP2, PARD3, PARP1, PARP10, PARP12, PARP14, PARP4, PARP8, PARVB, PARVG, PAX5, PBX4, PCBD2, PCBP2, PCED1B, PCM1, PCMTD1, PCTP, PDCD4, PDE3B, PDE4B, PDE4D, PDIA3, PDIA5, PDIA6, PDLIM1, PEAK3, PEBP1, PECAM1, PFKFB3, PFKL, PFN1, PGD, PGK1, PGPEP1, PGS1, PHACTR1, PHC3, PHF10, PHF11, PHF2, PHF3, PHGDH, PHIP, PHLDA2, PIAS1, PIK3C2B, PIK3IP1, PIK3R1, PIK3R5, PIKFYVE, PILRA, PIP4K2A, PIP5K1B, PITHD1, PITPNC1, PITPNM1, PKD1L2, PKIB, PKM, PLA2G7, PLAAT3, PLAC8, PLAU, PLAUR, PLBD2, PLCB2, PLCG2, PLCL2, PLD4, PLEC, PLEK, PLEKHA2, PLEKHB2, PLEKHF2, PLEKHG1, PLEKHO1, PLK2, PLK4, PLOD2, PLP2, PLPP7, PLXDC2, PMEPA1, PML, PNISR, PNPLA8, PNRC1, PNRC2, POLA2, POLD1, POLD2, POLDIP2, POLI, POLR2L, POLR3K, POU2F2, PPA2, PPDPF, PPIA, PPIG, PPP1CC, PPP1R12A, PPP1R14B, PPP1R18, PPP1R37, PPP1R3D, PPP2R5A, PPP4R3A, PPP4R3B, PPTC7, PRDM1, PRDX1, PRDX5, PRELID1, PRF1, PRKACB, PRKAR1A, PRKAR2B, PRKCB, PRKCD, PRKCH, PRKD2, PRKD3, PRMT1, PRNP, PROM1, PRP4K, PRPF38B, PRR14L, PRR5, PRRC2B, PRRC2C, PRSS57, PRXL2A, PSAP, PSAT1, PSIP1, PSMA2, PSMA6, PSMB1, PSMB10, PSMB5, PSMB8, PSMD2, PSMG3, PSTPIP2, PTBP3, PTGDR, PTGER4, PTGES3, PTMA, PTMS, PTN, PTP4A2, PTP4A3, PTPN1, PTPN12, PTPN18, PTPN22, PTPN3, PTPN4, PTPN6, PTPRC, PTPRCAP, PTPRE, PTPRF, PTPRJ, PUF60, PUM1, PURA, PUS10, PVRIG, PXK, PYCARD, PYGM, QDPR, R3HDM4, RAB10, RAB11FIP4, RAB14, RAB19, RAB21, RAB27B, RAB32, RAB37, RAB38, RAB6B, RAB8B, RAB9A, RABAC1, RABGAP1L, RAC1, RAC2, RACK1, RAD21, RALGPS2, RAMP2, RANBP2, RAP1B, RAP2B, RAPGEF3, RAPGEF6, RARA, RARRES1, RASA2, RASA3, RASAL2, RASAL3, RASGRP1, RASGRP2, RASSF2, RB1CC1, RBL2, RBM12B, RBM25, RBM26, RBM27, RBM38, RBM47, RBMS1, RBPJ, RBPMS, RBPMS2, RC3H1, RCAN3, RCBTB1, RCSD1, RDX, REL, REPIN1, RERE, RESF1, RETREG1, RFC1, RFLNB, RFTN1, RFX3, RGS1, RGS10, RGS18, RGS19, RGS2, RGS3, RHOA, RHOB, RHOF, RHOH, RHOQ, RICTOR, RILPL2, RIN2, RIOK3, RIPOR2, RNASE1, RNASE6, RNASET2, RNF11, RNF128, RNF130, RNF144A, RNF150, RNF187, RNF213, RNF216, RNF217, RNF24, RNF41, RNPS1, ROCK1, ROMO1, RORA, RPIA, RPLP0, RPLP1, RPLP2, RPN1, RPN2, RPSA, RRAS, RRBP1, RSBN1L, RSF1, RTF1, RTN3, RTN4, RTP4, RTRAF, RUBCNL, RUFY3, RUNX3, S100A10, S100A11, S100A4, S100A8, S100PBP, S1PR1, S1PR5, SACM1L, SAMD3, SAMD9, SAMHD1, SAMSN1, SAP18, SAR1A, SARAF, SARS1, SASH1, SAT1, SATB1, SCAF11, SCARB2, SCCPDH, SCIMP, SCML4, SDC4, SDCCAG8, SDF2L1, SDSL, SEC11A, SEC11C, SEC61G, SEC62, SELENOT, SELENOW, SELL, SELPLG, SEM1, SEMA4D, SEMA6D, SENP6, SEPTIN11, SEPTIN6, SEPTIN7, SEPTIN9, SERBP1, SERF2, SERINC2, SERP1, SERPINB10, SERPINB9, SERPINE2, SESN3, SET, SETD2, SETD5, SETX, SF3B5, SF3B6, SFRP5, SFT2D3, SGK1, SGPL1, SH2D1A, SH2D2A, SH3BGRL2, SH3BGRL3, SH3BP5, SH3GLB1, SH3KBP1, SHF, SHISA5, SIAH2, SIGLEC10, SIPA1L1, SIT1, SKAP1, SKAP2, SKI, SKIL, SLA2, SLBP, SLC11A1, SLC16A3, SLC18A2, SLC1A5, SLC24A3, SLC24A5, SLC25A15, SLC25A30, SLC25A4, SLC25A6, SLC2A6, SLC38A1, SLC38A8, SLC3A2, SLC40A1, SLC44A1, SLC45A3, SLC46A2, SLC4A7, SLC67A1, SLC6A4, SLC6A6, SLC71A1, SLC7A11, SLC9D1, SLCO3A1, SLK, SLMAP, SLTM, SMAD7, SMAP2, SMARCA5, SMARCC1, SMARCE1, SMC6, SMCHD1, SMIM14, SMIM5, SMOX, SNAPC1, SNRK, SNRNP25, SNRNP48, SNRPD1, SNRPD2, SNRPF, SNTB2, SNX10, SNX13, SNX2, SNX29, SNX9, SOCS1, SOCS3, SOD1, SOD2, SON, SOX4, SP100, SP110, SP140, SP140L, SPARC, SPATA13, SPCS3, SPECC1, SPEN, SPI1, SPIB, SPIN1, SPINT2, SPN, SPOCK2, SPP1, SPRY2, SPTBN1, SQLE, SQSTM1, SREK1IP1, SRGN, SRI, SRRM1, SRSF6, SRXN1, SSBP2, SSBP3, SSBP4, SSH2, SSR3, SSR4, SSRP1, ST3GAL2, ST3GAL4, ST3GAL6, ST6GAL1, ST6GALNAC6, STAG2, STAM, STAP1, STARD10, STARD13, STARD4, STARD5, STAT1, STAT3, STAT4, STAT5B, STIM1, STIP1, STK10, STK24, STK38, STMN1, STOM, STRBP, STX11, STX3, STX7, STXBP1, SUB1, SUCO, SUGT1, SUMO2, SUN2, SUPT16H, SUPT4H1, SUSD1, SVIL, SVIP, SWAP70, SYF2, SYK, SYN1, SYNE1, SYNE2, SYNGR1, SYNGR2, SYNJ2, SYS1, SYTL2, SYTL3, TACC1, TADA3, TAF1D, TAF7, TAGAP, TAL1, TALDO1, TAP2, TASL, TAX1BP1, TBC1D1, TBC1D2B, TBC1D4, TBC1D8, TBC1D9, TBCA, TBL1XR1, TBX21, TBXA2R, TBXAS1, TCEA1, TCEAL8, TCEANC2, TCF3, TCF4, TCF7, TCF7L2, TCIRG1, TCP11L2, TDP2, TEC, TEKT5, TENT5A, TESPA1, TFAM, TFDP2, TFF3, TFPI, TFR2, TFRC, TGFA, TGFB1, TGFBI, TGFBR2, TGIF1, THAP5, THBD, THBS1, THEMIS, THOC2, THOC7, TIAM1, TIMM8B, TIMP1, TIMP3, TKT, TLE5, TLR8, TMBIM4, TMBIM6, TMCC1, TMCO4, TMED2, TMEM106B, TMEM121, TMEM123, TMEM147, TMEM154, TMEM156, TMEM160, TMEM163, TMEM165, TMEM176B, TMEM181, TMEM230, TMEM243, TMEM254, TMEM258, TMEM40, TMEM63A, TMEM71, TMSB10, TMSB4X, TNFAIP3, TNFRSF13B, TNFRSF13C, TNFRSF14, TNFRSF18, TNFRSF1B, TNFRSF21, TNFRSF25, TNFRSF4, TNFRSF8, TNFSF10, TNFSF13B, TNFSF8, TNIK, TNIP1, TNRC18, TNRC6B, TNRC6C, TOB2, TOMM6, TOP1, TOP2B, TOR2A, TOX, TP53I11, TP53INP1, TPD52, TPM1, TPM4, TPR, TPRKB, TPST2, TPT1, TRA2B, TRAF3, TRAF3IP3, TRANK1, TRAT1, TREML1, TRERF1, TREX1, TRIB1, TRIB2, TRIM24, TRIM25, TRIM34, TRIM55, TRIO, TRIP11, TRMT112, TRPC6, TRPV2, TSC22D1, TSC22D3, TSHZ2, TSKU, TSPAN32, TSPO, TST, TTC3, TTC39B, TTC39C, TTF1, TUBB1, TUBB4B, TUBGCP4, TUT4, TUT7, TXK, TXN, TXNDC11, TXNIP, TXNL1, TXNL4A, TYROBP, U2AF1, U2SURP, UBA52, UBA7, UBALD2, UBASH3A, UBB, UBC, UBD, UBE2B, UBE2D2, UBE2V2, UBL3, UBN1, UBQLN1, UBR4, UBXN2A, UBXN4, UBXN8, UCP2, UFC1, UGCG, UNC93B1, UPF2, UQCC3, UQCR10, USE1, USP18, USP24, USP3, USP36, UTP11, UTP3, UTRN, VAMP4, VAMP5, VAMP8, VAPB, VAT1, VAV3, VCF1, VCP, VDAC3, VEZT, VIM, VMP1, VOPP1, VPREB3, VPS13A, VPS13C, VPS72, VSIR, VWA5A, WAC, WBP11, WBP1L, WBP4, WDFY3, WDFY4, WDR75, WDTC1, WEE1, WFDC2, WIPF1, XBP1, XRN2, YARS1, YBX3, YEATS2, YIF1B, YPEL3, YTHDC1, YWHAE, YWHAG, YWHAH, YWHAQ, YWHAZ, ZAP70, ZBP1, ZBTB1, ZBTB18, ZBTB20, ZBTB38, ZBTB4, ZBTB44, ZC2HC1C, ZC3H11A, ZC3H12D, ZC3HAV1, ZDHHC14, ZEB1, ZEB2, ZFHX3, ZFP36, ZFP36L1, ZFP36L2, ZFP62, ZFPM1, ZMAT2, ZMYND11, ZMYND8, ZNF146, ZNF148, ZNF207, ZNF217, ZNF292, ZNF296, ZNF326, ZNF341, ZNF345, ZNF366, ZNF395, ZNF436, ZNF618, ZNF638, ZNF644, ZNF652, ZNF655, ZNF664, ZNF683, ZNF827, ZNRF1, ZRANB1, ZRANB2, ZYX
Column: 12864_2024_11030_MOESM5_ESM.xlsx-Egyptian_fruit_bat-gene

Paper: PMC11613757 (part 4 of 9)
